Source: Rummagene, which extracts columns of genes from supplementary tables. Genes are given as human symbols even where the study used another organism, and not in the table's order.

Genes (346): A1BG, A2M, A2ML1, ACAP3, ACBD3, ACTA1, ACTN2, ACTN4, ADH7, ADIPOQ, AFP, AHCY, AHNAK, AHSG, AK1, AKNA, ALAD, ALB, ALDH7A1, ALDH9A1, ALDOA, ALOX12B, AMBP, AMY1C, ANXA1, ANXA2, ANXA5, APCS, APOA1, APOA2, APOA4, APOB, APOE, APOH, APOL1, ARF5, ARG1, ARGLU1, ARHGAP35, ASAH1, ATP5F1A, ATP5F1B, ATP6AP1, ATXN3, AZGP1, B2M, BLMH, BRD3, C3, C4BPA, C5, C7, C8A, C9, CALML5, CAP1, CAPN1, CAPNS2, CAPZA1, CASP14, CAT, CD14, CDA, CDSN, CHMP4B, CKAP4, CKM, CLIC3, CLU, COL1A1, CP, CPA2, CPA4, CPB2, CPNE3, CRABP2, CREG1, CRYZ, CST3, CST6, CSTA, CTSB, CTSC, CTSH, CYC1, DCD, DCHS2, DDOST, DMKN, DNAJC16, DSC1, DSC3, DSG1, DSP, ECM1, EEF1A1, EEF2, EIF2S3, EIF4A1, EIF4G3, EIF6, ENDOD1, ENDOV, ENO1, ENO3, ERLIN1, ESRRB, EVX2, F12, F2, F5, FABP5, FBN1, FETUB, FGA, FGB, FGG, FLG, FLG2, FLNA, FLNB, FN1, GAPDH, GBA1, GC, GDA, GGCT, GGH, GLRX, GLUL, GM2A, GPD1, GPI, GPNMB, GSDMA, GSN, GSS, GSTP1, H2AC20, H2BC21, HAL, HBB, HEXB, HGFAC, HLA-B, HP, HPX, HRNR, HSPA5, HSPA8, HSPB1, IDE, IFT140, IGK, IGL, IL37, IMPA2, IQGAP2, ITIH1, ITIH2, ITIH4, JUP, KLK10, KLK7, KLKB1, KNG1, KPRP, KRT1, KRT13, KRT14, KRT15, KRT16, KRT17, KRT2, KRT20, KRT23, KRT25, KRT27, KRT3, KRT31, KRT33B, KRT35, KRT36, KRT38, KRT4, KRT5, KRT6A, KRT6B, KRT6C, KRT71, KRT72, KRT73, KRT76, KRT77, KRT78, KRT8, KRT80, KRT82, KRT84, KRT85, KRT86, KRT9, L1TD1, LAMB1, LAMP2, LCN1, LDHA, LGALS3, LMNA, LRG1, LTF, LYPD3, LYZ, MAK, MAP3K9, MASP1, MBL2, MDH2, MEI1, MTAP, MYH1, MYH2, MYH4, MYH6, MYL1, MYO7A, NCCRP1, NEU2, NEXN, NOTCH3, NPC1L1, OAS3, ORM1, P4HB, PAFAH1B1, PARK7, PCBP1, PEPD, PGK1, PI3, PIBF1, PIGR, PIP, PKM, PKP1, PLBD1, PLD3, PLG, PNP, POF1B, PON1, PON3, POSTN, PPP3CA, PRDX1, PRDX2, PRKAR2A, PRR12, PSMA1, PSMA2, PSMA5, PSMA6, PSMA7, PSMB1, PSMB3, PSMB4, PSMB5, PSMB6, PSMB8, PSMD14, PTGES, PTGS1, PYGM, QSOX1, RAB14, RPS6KA5, RTN1, S100A14, S100A7, S100A8, S100A9, SAA2-SAA4, SBSN, SCGB1D2, SCGB2A2, SDR9C7, SEMG1, SERPINA1, SERPINA12, SERPINA3, SERPINA5, SERPINB12, SERPINB2, SERPINB3, SERPINB4, SERPINB7, SERPINB8, SERPINC1, SERPINF1, SERPINF2, SFN, SH3BGRL3, SHROOM3, SLK, SLPI, SMARCA4, SMC4, SNRPE, SOD2, SPIN4, SPINK5, SPRR1B, SPRR2D, SRGN, SYNGR1, SYPL1, TF, TFAP2D, TGFBI, TGM1, TGM3, THBS1, TKT, TMEM167A, TOLLIP, TPI1, TPM3, TPP1, TRAF2, TREX2, TRIM4, TTN, TTR, TUBA1B, TXN, VCL, VDAC1, VDAC2, VIM, VTN, VWF, WDR91, WFDC12, YWHAZ, ZG16B, ZNF350
Column: Table_1.XLSX-Proteins-Gene_Symbol
Caption: proteins, 238 proteins were present in all replicates (n = 3) of both groups (**Supplementary Table 1**)  Click here for additional data file

Paper: PMC8180863
